Source: Rummagene, which extracts columns of genes from supplementary tables. Genes are given as human symbols even where the study used another organism, and not in the table's order.

Genes (6): CDK2, GNAQ, NRAS, BRAF, PTEN, NF1
Column: cancers-12-03456.nxml--Gene
Caption: distinct molecular alterations enables critical information on patient prognosis and potential treatment options [5] (**Table 1**)  Selected Biomarkers in Melanoma-Targeted TherapyBRAFNRASC-KITGNAQNF1PTENCDK2

Paper: PMC7699774
